Paper: PMC11761939 (part 3 of 3)
Source: Rummagene, which extracts columns of genes from supplementary tables. Genes are given as human symbols even where the study used another organism, and not in the table's order.

Column: mmc1.xlsx-Table_S4-Unnamed_21
Genes (251): FOSB UFL1 SEMA3F SRSF11 CALM1 NR0B1 CA13 GLO1 HEATR5A SST RXYLT1 GMNN NMT2 AGTRAP DHDH GPR157 HSPA13 RANBP3L ARRDC3 ZBTB2 CLINT1 NR4A2 TMEM233 IDNK NPTX1 PPP6R3 SERTAD4 NARS1 SLC44A3 FBP2 MAF VBP1 SNAP23 ASZ1 HPS5 TRAM1L1 RPL17 RPF1 FANCL MVB12A GABRQ DNAJC19 TMEM106B MARVELD2 ZNHIT6 TAPT1 GPR20 RBM7 LDB1 GSTO2 NOTUM TMED5 SLC1A7 TMED7 CTNNAL1 PUM3 FAM168B BICD1 SDE2 POLG2 POF1B DIPK1A RAD17 ARFGAP3 TRMT61B ZNF800 SMIM14 MAPK10 SLC25A33 PECAM1 DPM1 PHB2 COPS2 PDCD5 GOLT1B DMTF1 TRPA1 C16orf89 HHLA2 PLEKHA3 SPATA20 GHRL PCDH15 ZBTB32 SRGAP1 LANCL2 NEDD4 ACTL6B TTC9 HERC2 SNW1 NKRF CYB5R4 TRIP13 NT5DC3 ING4 CUL3 NUDT19 PTCHD1 SS18 TNIP1 RHOBTB3 AIMP1 ADGRG1 SAMHD1 CUL2 TOP3B EIF4H TMEM192 MRAP2 FAM81A SURF2 KBTBD8 MMAB CDH13 CRNKL1 EPDR1 RNASEH2A TMEM135 THBS1 KLF6 MAB21L4 NDUFAF5 NSA2 FRMD7 KPNA3 ZNF511 ISOC1 CA2 MPL CTSO SEPTIN10 RNF141 CACNA1D ACSM5 RALYL CPNE3 SLC35B3 GPN3 HNRNPH2 PCYT2 HSPA14 PI4K2B GABPB1 USP46 TULP1 BLOC1S2 RRAS STX2 EXOG ZNF654 ASXL3 MINDY1 ZCCHC4 CLTCL1 ANP32E EMG1 EPCIP FLVCR1 LPCAT2 ITGB1BP2 PUF60 HDC TMEM131 PFDN4 NCMAP RNF13 PMS2 PRKCI NAP1L4 FNBP1L USP13 ARHGEF3 HSPB3 ZCCHC8 SCFD1 MTUS1 KAT2A EIF3D NAP1L1 GNAI1 NUCB2 BUD31 USP15 TNFRSF6B YWHAH SNX7 TBC1D32 SLC8A3 FBXO32 EMB PM20D1 IFITM10 TENM1 TIPE3 MAPKAPK3 SEMA3C RFESD DTWD2 PNRC2 COXFA4L3 RFXANK ADCK2 ST7 CYP1A1 BAHD1 CMC4 TVP23A KAT2B CLN5 TNNT2 VPS33B PPP2R2D TMEM184C SWAP70 SLC36A1 CBR4 BCL10 SLC35A3 EIF1AX CTTNBP2NL TMEM140 MRPS18C SMIM8 NAPG PSMB6 VWC2 EDNRB RAB39B PPP2R5C LRRC31 CYBC1 CTNNA3 ORC6 SUV39H2 LRPAP1 NKAIN4 H2AX RELL1 GNL2 ZSWIM5 NR3C2 TNN DPEP2 COL5A1 C6orf62 TTC33 EIF2S2 MYO1E THSD4 ARMC10

Column: mmc1.xlsx-Table_S4-Unnamed_22
Genes (89): DOCK7 PATL2 ETFDH LONRF2 ERBIN GAL3ST1 PGAM5 ABCG2 SEC23IP CHST8 SZT2 ABCG1 TIMM50 AMMECR1 EXTL3 NMUR1 ASB11 CCNF SDR42E2 SHCBP1 FAN1 CAB39 FAM171A1 RAX2 LRIT3 FNBP1 ZSWIM8 ZC3H7B FBLN5 NCAPG2 DNAL1 SASH3 ELOVL6 MARK1 ATP10D ZDHHC15 OMD LMX1B PRKCSH APELA NOL9 SGCE CHRM2 ZMAT3 CRYBB3 GJD2 BEST1 MTMR12 MTHFD1L PAIP2B TDRP SEC24D MYPN TFPI MYO9A RARB IGF2BP1 MEIG1 NBEAL1 BAK1 AFAP1L2 MCM10 NBAS ACE2 DDX41 SLC35F4 BAHCC1 SORBS1 MGAT5 HOXD11 ZBTB6 TTC13 NUP214 ACSS1 OPN5 HSF4 CCPG1 EFR3B ARHGAP19 CRYBB2 SLC12A1 DLX1 MFSD2B DNA2 OSBPL9 USP31 LHX9 ADIPOR2 SYCP3

Column: mmc1.xlsx-Table_S4-Unnamed_24
Genes (198): LEPR LHCGR ASB4 MSC COL3A1 CDC14B PPP1R9B ESRP1 FAM187A PTPN7 FAM163B DYDC2 MMP13 ZNF618 GRXCR2 MPRIP CD8A CDH22 ZPR1 VPS37C ABAT TMEM17 PET117 KCND3 ZDHHC18 SFTPA2 KCNK10 SLC7A11 PGM2L1 NEGR1 KCNMB4 ARK2N HOXB5 SV2B ADNP2 NIPA2 ADAMTS12 TMEM61 YBEY GPATCH2L ENGASE PIK3R6 ZBTB44 SH3KBP1 DTL ARHGEF38 TRIL SV2A GRAP2 IL13RA2 SETD1A S1PR4 TDRKH DDX4 RGL1 CCR7 CRAMP1 NPFFR2 RNF157 CILP TCF7 SLC24A4 RASSF5 FBXO5 CFAP96 LIX1 SLC35F1 COL1A2 LRRC47 RAMP1 PLXND1 SLC9A9 LHX2 CTLA4 TMEM116 ANKHD1 CKS2 CNOT1 ARHGAP27 MED13 ILDR2 PCDHGC5 RND2 KCTD12 CCSER1 HEPACAM GLT8D2 CENPK MEIOC KIF5C UIMC1 TP63 PTPN22 OBSL1 MXRA8 XRCC4 MAP2K6 SNCA PLAAT1 GBE1 IL13 COL1A1 ZDHHC23 USP47 PAFAH2 ADAM12 MT-ATP6 KIF26A MYF6 CFAP65 NTRK2 GPAT2 WDR86 RAB37 CENPO SYT13 RBFOX2 CTNNA2 USP44 SDK2 SPCS2 AFG2A ARHGDIB ANAPC4 CD7 NLE1 PRSS23 SLAMF1 LRRC38 FAM149A HAVCR1 CDH20 ARHGAP25 SUPT5H CERCAM SIRT4 LOXL3 IL17B SWI5 PTCHD4 CD1C GPD1 RGS11 SYT6 GRXCR1 ZDHHC7 GDAP2 CHTF8 SLC23A3 ATP6V0D2 NAALAD2 BIN3 TNFRSF19 ZBTB48 CYFIP2 LYN ODAD2 CRPPA CKLF FBXO42 UBXN11 TIMELESS NLRC3 USP3 RSPH14 OR51M1 ZNF469 KPNA2 GRHL3 GLIS3 ASB9 CST3 PRR11 KCNA3 ADAMTSL5 GPR50 FUT7 PLCZ1 FBXO4 INAVA TESC DYNLRB2 PAQR7 CD83 STX1A ADAM33 MAD2L1 CRHR2 DEUP1 VAMP7 INTS1 CTSE BTN1A1 AQP8 RIPOR1 KIF21B QPCT CASS4

Column: mmc1.xlsx-Table_S4-Unnamed_25
Genes (12): CD300LG P2RY8 NDUFA5 HIC1 EVL SLC66A2 LPAR5 CXCR5 STAT4 SLC25A14 EDARADD SFMBT2

Column: mmc1.xlsx-Table_S4-Unnamed_26
Genes (139): GNPDA2 FBXO2 METTL21C USP6NL RAG1 STAU1 NEURL1 TMEM132B BTG4 ARTN TMEM200B PITPNA IYD ANKRD13B RUBCN AASS WASHC2C MYBPC1 EBF3 CWH43 DNAH8 TAFA1 ZIC2 ITPK1 PDF DCAF7 CDK18 FGF16 KYNU FGF5 CLP1 SEMA6C TAOK3 PDSS2 SLC25A44 SOCS5 KIF1B PKP4 GTF2IRD1 PPP1R8 GHR MRPL41 PKNOX2 SH3BP4 SCN5A THPO TEX2 SMG7 POLR3K HHLA1 TLK2 MDFI DCP1B CAMK1G SLC5A6 TNS1 KRT6A HES6 PMP22 GDF3 CACNA1C BBX RAPGEF1 DBR1 RFX2 PTPRA DNMBP ZFAND2B PDE7B RAI14 SCUBE2 CDC42BPA LMNA TMEM222 STARD13 STOML2 MFN1 AGBL3 NXPH4 SUSD1 ARR3 USP10 GALNTL6 NLGN3 TP53INP1 CALU TBC1D9B GUCD1 PALM2AKAP2 NDNF PTH SLMAP FAM204A EXTL2 TLNRD1 CLDN8 ULK2 ARL5A SEC31B WAS STOML1 SMAD5 CCDC89 DCP2 C1QTNF7 TBC1D4 IFT140 ANKFY1 RWDD4 ABR PPP6C PCDH19 MRC2 SNRNP35 CACNB2 ABCD2 NMRK2 NEDD1 YPEL1 SERPINE3 PABPN1L THSD7B DNAAF4 HSP90AB1 MAP4K5 LNX2 PCDH7 ERRFI1 KANK1 ARHGAP30 ST3GAL2 HPS3 MYF5 MAP4K3 BIN1 FGF14 SLC29A1 CNTFR ARMH3

Column: mmc1.xlsx-Table_S4-Unnamed_28
Genes (18): PPP1R10 PRRC2C AQP12A RBFA DNAJB13 SP9 ENTPD8 NR2E3 USP21 TBR1 PHF3 RAB15 POU2F1 CACNB3 GBX1 ARHGAP29 IFI27L2 SORL1

Column: mmc1.xlsx-Table_S4-Unnamed_29
Genes (840): ARPC1A KDELR2 ARG2 SCARB1 SSH2 TMEM101 NRIP3 GBA2 NFE2L1 CDS1 MAPK8 ATP6V0A1 TFAP4 SLC25A1 STUB1 GFI1 KCTD19 DDX54 ASB8 USF1 RNF150 ELOA TMOD3 RABL6 SLC39A11 DDHD2 LMAN2 JAM2 SCARB2 PRC1 CDK5R1 PLEKHA8 TUBGCP2 KIAA1143 CMKLR2 OSTC NGB LRRC8A TSPAN2 LANCL1 ASB10 PSMA5 TBC1D20 SAP18 BTG1 NCDN GINM1 FBH1 FOXK1 ATP6V0B NOC4L C4orf46 SNX27 STS ARFRP1 SGF29 ABHD17C UAP1 DHRS7 CHMP4C GDAP1L1 ANKRD40 PLAGL2 FTO E2F4 RHPN1 VPS53 H1-10 DHX30 BRCA1 KLHL18 PRTFDC1 CSGALNACT1 ASPHD2 PINK1 SHISA2 ARHGAP28 KLHDC3 SMIM12 SMCO4 MED27 PPP1R13B RBBP4 SH3GL1 MRPS34 TP73 CDKL5 WDR18 TMEM115 ARHGAP1 DACT1 IGDCC3 SLC25A25 RBM33 NBEA NKAIN2 HDAC3 PIAS4 ZC3H13 DRAXIN HS3ST3A1 FBXL18 PLEKHM1 CCNK TMED6 TSPAN13 SERINC2 GPC1 UBE2J1 CEP41 GADD45A PEMT ACAD8 DIPK1B IFT27 ZNF608 AAR2 SP7 RHOU PIK3R4 MAP3K8 KIF15 QSOX1 OGN UBE2Q1 CMKLR1 MLLT6 ALG8 FNDC5 EPN3 MYL6 WIPF3 NOL7 ATP6V0D1 FRMD5 TMT1A ESRRB BTBD2 H2AZ1 C8G NECTIN1 LRRC45 RXRA GNAI3 CYB5R2 DOCK9 MED9 C3orf70 HOXA1 MLEC XXYLT1 STIL MMP9 GPR160 ITCH TMEM260 ORAI3 TMEM39B CRIM1 SLC6A4 PPCDC LMNA MTCH2 ZCCHC14 ARRDC2 GALNT13 MANEAL SF3B3 EXOSC2 STMP1 PID1 SEPTIN9 SOST LSM10 CRLF3 JKAMP STAMBP SEPTIN2 HINFP PCIF1 ARHGDIA LYRM1 VLDLR SMIM7 BRCC3 EIF2AK4 AGTR2 SLC9A1 RCC1 ERO1A DOLPP1 ACVR1B MYCL POMGNT1 MALRD1 GGACT EGR1 VSTM2B EDC3 OLFM2 CEP57 SPTLC2 BABAM2 POLR2C CDK10 PWWP3B STK40 LRRC59 SORT1 HEXB MGRN1 CNKSR2 BID FGFR4 VIPR1 TMEM183A TNFAIP3 RASGEF1A ARPC3 TCTN3 GJA5 FNDC4 MID1IP1 FN1 TINAGL1 PROSER1 STT3A STX17 ACKR2 TUBG1 IL10RB DSEL TUBB TMCO6 MERTK MYL9 ARPC2 MARS2 F13B DYNC2I2 PNOC SYS1 TMEM132E SH2D1A ARHGEF28 BSDC1 TRA2A CYP3A4 METTL4 ATL1 ATG10 BSN SDCBP ARAP3 RNPS1 VAC14 LRRC8B RAB29 RHEB KANSL3 SNAP47 MAD2L2 CALR DLG3 PFKFB3 ZNF207 POFUT3 WNT1 LYPLA2 CD5 RNPEP SREBF1 PRDM16 NFRKB JMJD6 ATP5F1B ZNF407 DCTN2 ATF4 ZNF628 SMAD6 EIF2B2 PRKAB1 PTGES2 FBXO33 TMEM94 PRNP BYSL NUP54 CLK2 SLC25A22 JUP DHX32 TEKT3 VMP1 CPNE1 GPR37L1 TOE1 AP5M1 TRAF7 RHOC REXO5 SUMF1 EMC1 RPA2 TPP1 JAGN1 RNF123 NME3 MEIOB DCTN6 OLFM3 WSB2 BOP1 CHCHD5 BRI3 SGCA SIK1 TCF21 COQ9 NIBAN2 BBIP1 SF3A1 VPS11 KDM1A DIDO1 PNKD GPR137C MASP1 AARSD1 GATA5 ALYREF BAP1 MIF4GD TRIM9 SLC38A3 MEST BET1L POLR2H ST7L LMO4 NPRL3 TMEM138 SNU13 MAPKAPK2 SPNS3 NUP35 ILDR1 PGM1 KLF11 NOD1 ADRM1 DNASE1L3 ZFYVE1 FBXO31 SEPTIN12 SIRT6 CHRNA10 SKA2 NTN1 POLR2E ANAPC16 CITED4 PRP4K PCSK6 DISP3 MED8 CRLS1 ITPA ANKRD22 ALDOC IDH2 SMNDC1 RBMS2 BLM POLR2I STK38L MGAT2 EWSR1 PBX1 HAGHL ERI2 NINJ1 GFUS SLC30A9 DPYSL5 TEX9 SIAH1 ETFA NTAQ1 PRMT7 COPS9 TMEM154 LETMD1 TSPAN1 NEK9 RBPMS IER3IP1 ANKRD24 OAZ1 IBA57 SMCR8 SRPX2 PLSCR1 KTN1 POFUT4 UMPS ASCC2 CBLL1 SIRAL1 ZFPM1 AGPAT2 TXNDC16 TAB1 MVP TADA1 ARL10 SLC25A15 OIT3 HS6ST2 UBALD2 MCL1 LZTS2 SRSF4 GPC4 DDX28 SPG21 MYOZ3 KCTD20 AMDHD2 NEK8 NUS1 DPYSL2 SPR EXOSC3 MSS51 FBF1 SMO AXIN1 CA6 WASHC1 SYNGR2 RAP1GDS1 TIGD5 EEPD1 MARCO CRISPLD1 TMEM171 SH3GLB2 TTC28 MEIS1 RAB5A UNC45A FICD TUBA1A MYG1 LRRC7 PXDC1 DQX1 SLC2A1 TOMM40L SYNGR1 PGGHG BLOC1S4 SAT1 UBB PCDHGC3 PIGF DDOST NPLOC4 SUMO1 LRRC49 AKR1B10 FTH1 CLRN1 ARSA ADPRH SYNJ2BP CTSA GGA1 RNF34 ASB12 STOM PATJ TLR5 ICMT IMP4 VAMP3 ACP2 PTPA TMBIM1 TCEANC2 TANGO6 FCF1 RAB5C LRP11 KATNB1 CDC42 STON1 TBCCD1 CTPS1 DNAJB1 ABCG4 ALG12 PARP6 PLEKHJ1 PABIR2 SMPD1 ABHD12 YIPF3 PSMD2 KBTBD4 ZNF536 SLU7 CEPT1 DNAL4 WDR24 BCS1L TMEM170A STXBP1 FSBP MEF2A GEM COG1 OLFML2B LUC7L2 CAPSL INTS15 HSPA8 TESK1 AXL TM4SF18 SAE1 TKT FDXACB1 B2M TMEM106C AARS1 DNAJB12 TPBG U2AF2 MOXD1 NUDT1 NUDT15 CD82 YIPF5 EPGN COX16 TRMT2A LRRC20 FGF22 MTHFR KANK3 RNASE6 TRAPPC3L YWHAQ ATP6V1A UCK2 C11orf52 SNRPC BORCS6 ANKRD17 BIRC3 PPFIA4 USP19 MACROH2A1 CPNE2 TMEM18 PAAF1 NATD1 DPH2 ACOT8 GFAP KCNB1 FARP2 STX10 ICOSLG IRX4 MECR PCOLCE CSF3R CLCN7 ZC3H3 DNAJC13 LARGE1 MCRIP1 FAM163A GNAI2 COLGALT2 TWF2 MED22 IFT81 TYK2 SLC45A3 TRAPPC2L HYLS1 SLC46A1 PEX12 ACOT12 TXNDC17 NUP188 ABRACL PENK KLHL24 TM9SF4 BMPR1B KLHL21 QPCTL ATOX1 MB21D2 IGHMBP2 DDR1 GPR158 SHISA4 IRAG2 JPT1 GATAD2A MAPRE3 BBS4 SBF1 CEP95 YIPF1 PPIL3 DAD1 CFTR FAM110D RBM15B TRIM28 WDSUB1 GALT LRRC10B WNT5A NDEL1 CDC25A MUL1 ENTPD4 PCBD2 SASH1 RASD1 B4GALNT3 MEAF6 UBAP2L VAMP1 MIEN1 FGF11 RNF214 B4GALT6 F8 SYP NR2F6 NDOR1 PSMB4 KIAA0319L TMEM9 LAPTM4A PLEKHD1 PPOX XYLT2 SIAH2 SAP130 SRM RAD51B CCDC92B GBGT1 PRDM5 SLC2A8 PDIA6 MED16 PRADC1 GNG5 SLC35E1 TPI1 LCA5 FBXO28 SMIM19 IRF6 COP1 IFT20 SH3PXD2B MCM5 RRP12 MANBA ZNF385A INTS9 MST1R MAST4 WASF3 CPAP VRTN TAC1 VAT1 FAM131B FAF2 TMEM209 FBXW8 SPINK4 CHRDL1 BET1 SNX8 KDM2A PAPSS2 NFKBIB ALK PICALM HEY1 ARF4 C1orf198 NWD1 METRNL SQSTM1 HTRA1 DPY30 NEFH TMEM11 BORCS7 FGF1 GLE1 TEX264 TOR1A NCOA5 TMEM127 KIF3C BRF2 ISCU USP5 SNRNP27 PSMD3 TNFRSF9 NKIRAS2 RFNG EDC4 MAOA TMED10 HAL IFT46 CYBB ZSWIM3 FSTL1 FBXL14 PRKAB2 ANGPT4 CPSF7 MSRB3 HERPUD2 GFRA2 LMF2 TFRC MRPS6 KIF21A MYCN SMG6 ZBTB8A ASPG C1S CHRM4 TEF TFEB CBX4 AMBRA1 CLBA1 MTMR4 PCYOX1 MIEF1 TIMMDC1 HABP4 GLOD4 PDZD11 SAR1A NAGLU UBR1 ATP13A1 NDUFB9 PYGO1 CANT1 ERH RALGAPB SAPCD2 POR WDR53 ARHGEF11 TBX2 ANKLE2 RTN1 DES TUBB4B MRPL45 GNS PCBP2 IL17RA DPF3 ART1 DDX49 KCNH6 MRPL37 ACTG1 GABRA3 BAMBI TERF2 P2RX1 SCNN1G STK24 FARSA PTGDS BEND4 SPARC FDFT1 COX5B TOB2 PGBD5 LYRM4 UAP1L1 RFFL COPA MEX3D ATG14 IL11RA CD44 IL13RA1 ASB6 CYB5D2 DECR2 SNAPC5 METTL24 RPS6KA3 EYA3 ATPAF2 ENTPD2 TAF12 ARHGAP45 MBD4 SDF2L1 XBP1 MFGE8 VNN1 CHMP6 TGFB3 SELENBP1 FBXL12 NUDT7 FMNL2

Column: mmc1.xlsx-Table_S5-Table_S5_Hub_Genes_in_turquoise_module_detected_in_DEGs_under_hypoxia
Genes (830): MIX23 CDK6 BCKDHB CD164 NAE1 CDK9 FH OIP5 RTCB RBBP5 TRMT5 SLC71A1 SH3GLB1 TBC1D7 ALDH9A1 KDSR ARSK RAB5B MRPS9 NUCKS1 ELF2 DHRS7C IFT52 NDE1 UBA6 EED FNTA PCCA GSTT1 PSMA2 RDH14 NUDT9 ARFGAP1 MTREX NARS2 NOA1 STRIP2 EIF3B NEO1 CCT6A PHEX GPR75 NDUFA9 CACHD1 HOOK3 BAG2 ATP5MK MRPS35 CSNK1D THAP4 ATP6V1E1 PTH2R SDC1 METTL25 AKR7L ATP6V1G1 TAF1A PSME3 QRSL1 SRSF3 COA8 RFC3 DLST KDR SEPSECS GSTZ1 NSUN4 CDC50A CXADR RRM1 TTC8 SAP18 DBT MTO1 SEC61A2 MDH1 SFXN5 SDHA MAP1LC3A NDUFA12 REEP5 CINP LEPROT LSM5 SNX14 FURIN COPS8 DR1 MLF2 PRDX6 BZW1 ACADL SENP2 LMAN1L ATP23 KIAA0232 PRMT9 UBXN2B NUDT7 PDZD11 AIFM1 DCAF1 EBF2 TRIAP1 RAB11FIP2 WFS1 CNOT11 TTC7B NUDC TMCC1 UBE2N YTHDF3 EXOC4 NEXN EIF2D SLC25A12 CDADC1 MIEF2 EPHX1 NENF SUPT3H PCYOX1 SMPDL3A SCAMP1 TMPO ADRM1 TBC1D8B UBE2D1 MEX3A TARS1 RASA3 CLBA1 SNTA1 PTCD1 TTLL12 ENDOD1 SNRPN DRAM2 DSG2 MRPS26 LIAS OSBP2 GLRX3 GPSM1 DLAT VDAC2 VPS41 ITM2A NHS AARS1 DYM SMYD1 OXCT1 MITF PCTP TMEM43 BRD1 ARMC7 BECN1 DCUN1D3 ASXL2 GRPEL1 PECR ZMYND12 C1GALT1C1 ATF7IP PSMB3 AIMP2 DCTN3 RAB33B TUSC3 BLOC1S5 KICS2 AMD1 OSBPL2 POLR1E TPGS2 PDE3B DNAJA3 ZNF346 PKP2 NRDC AACS PAFAH1B1 PPP1R14C MBTPS1 PBLD COPS7A DPY30 FAM169A HDAC3 ANKRA2 ASMTL FITM2 AK6 SLC30A4 SURF4 CSNK2A1 PPP3R1 UBE2A PSMD10 CRIP2 NFIA EIF4G2 STOX2 DLD RAB10 TTBK2 BTD G3BP1 HIKESHI CDC23 CAPRIN1 HAT1 PIGK GGA1 CTSD DGKH CCT7 LYPLA1 RGS9BP MRM2 RGN PMPCA TRAPPC3 RCL1 NUDT14 CCDC102B ATP5F1C ATL2 NAA35 LRRTM1 FASTKD3 DDX42 RBPMS2 DRG1 THOP1 CCT4 IVD PCNA NDUFB8 UNC45B MRPL15 VCP ELP1 IDH2 COX11 TUBGCP4 MAPK1IP1L MTHFD1 RRAGD INTS9 TRMT2B KLF13 TMEM59 UBE2Z MCCC2 IARS2 CLPTM1L XPO5 PCGF3 DIABLO CYB5R1 ENPP4 SH2D4B E2F3 UBE2G2 ZNF365 PDXK RHOQ KIN FERMT2 VDAC1 ARL6IP5 MED30 NT5DC1 DIAPH2 BTBD1 BRD3 AASDHPPT DUSP28 SMIM18 DOLK TRIM41 KIAA1191 SORD ALAS1 SLC25A20 EIF2S3 PPP1CA KLHDC10 TRPS1 PSMB7 TSG101 NDUFV2 SNTB1 DOK6 MOB4 RD3L MTX2 PCMT1 PPP1CC SLC15A4 GTF2E1 MAMDC2 ME3 L2HGDH VAPB MLX COQ5 SUCLG1 PRDX1 NOL6 PDE1C VPS53 ARPP19 SDF2L1 CREBL2 CYP7A1 ALKBH1 CRTAP ATAD3A MRPS30 POMGNT2 AKR1B1 NPB RBL2 PHF20 MKKS TFG LMBRD1 ACP1 TSNARE1 CAT ATAD2B GATB BLZF1 MND1 AVL9 ATP13A1 BCL7B SPATA22 PTDSS1 ECD RPTOR LIN52 TIPRL LPCAT3 PDHB BZW2 CTSV TIMMDC1 INTS8 MEMO1 SEH1L CLTB ACP3 PPIF ACOT13 CDKL5 PSMC3 PCMTD2 EIPR1 FAM199X RD3 FBXL5 NREP RARS2 DCAF13 TBC1D9 MMADHC DDX1 OXNAD1 STK25 MVK NRSN1 MSRA ZFPM2 EIF6 ACAA1 GTPBP10 TSN ACYP2 TRA2A SPRTN PDS5B TXNRD3 DERL1 MAGT1 SAMD5 DDTL PRPF19 COQ7 UTP15 VWF PURG LAS1L PRDX3 CMPK1 NXT2 ARF1 UBQLN1 UBIAD1 WDR36 MGAT4A SNRPB2 YKT6 CCT5 LAMP2 EDEM3 SEC22B TRMT61A FAHD1 ALG14 WDFY1 SOD2 ANKRD10 ACO1 BTF3 COMMD6 ACVR1 MMGT1 NUDCD2 RMC1 METAP1 PLCB1 TPRG1L MYOZ2 CAMSAP2 ZNF706 MPP1 EEF2K RIOK2 EEF1AKMT1 SNX24 CPT2 XPNPEP3 PITRM1 FASTKD4 SCRN3 ACAD11 APPBP2 GRAMD2B RAB18 PDHA2 MRS2 PAPSS1 OMA1 NDUFA10 ALDH4A1 FAM76A COXFA4 XPR1 IFNW1 EIF2AK1 SOS2 HINT3 TSLIG3A ST8SIA5 ELAVL1 EIF3L URB2 RRBP1 APOO MAP2K1 SLC67A2 MAPK11 LONP1 NELFB EMC7 UQCRFS1 HNRNPLL NR6A1 GLA COQ8A CLEC3A RAN DUSP19 PSMA4 GEMIN5 CSNK2A2 PCMTD1 CEP128 MED28 PDP2 UBE2B MUC6 FBXO9 HAGH BCDIN3D TIMM17B TCP1 PIP4P2 TBCD BPNT1 HIF1AN AKTIP CD99L2 UBE2G1 CHMP7 NUP37 METTL2B CPQ HIBCH MON1A NPEPL1 SLC2A12 BRAF GTF3C3 RAC1 P4HB PARK7 HSF2 SRP9 TMEM175 MRPL13 ERMP1 MECR SLC25A4 DNAAF10 CRIPT IMMT PSMD13 NDUFS4 PGAP6 MPC2 ADI1 UBE2K TMEM38A NUAK1 APP EI24 AP2M1 LSMEM1 PREP TM9SF2 DYNLL2 GPS1 ADAM9 MTRR YWHAB ACTR8 DUSP26 CRYL1 COX10 RHOH PMPCB NSF NDUFAF1 TM6SF1 BMP2K C1orf174 PHKA2 RAD23B ALDH7A1 ATG4B RIT1 POLR2H CHCHD3 APOBEC2 BAZ2B UQCRC1 C7orf25 SLTM SUCLA2 MPI RHOT1 SNX1 SOS1 NUP133 NT5C3A PDZD8 BMP7 GRSF1 EPHA5 ESD TAX1BP3 HIC2 MRPL48 SMAP2 ATP5PB PIGW DARS1 PSMA5 TMEM230 WDR82 TMEM69 SMYD2 FBXO7 FECH SPG7 AHSA1 PDP1 NFU1 ESCO2 HSPA9 TSC22D2 TRAPPC5 AP3M2 ECHDC3 DAGLB HBP1 GAPDH ZFAND3 ASAH1 FKBP4 POLDIP3 XPOT ADH4 DECR1 HADH TXNRD2 NDUFS7 PARP4 NANS COPS4 PTCD3 FGFR1OP2 ANKRD11 FARSB RUVBL1 SERINC1 ISOC1 LDHB GATD3 EFTUD2 UMAD1 CHST11 IDH3A IBA57 TMPPE IARS1 GOT1 STK11IP PTGR3 POLR2I ETF1 IPO8 RHOJ NR1H3 PCCB ALDH5A1 MRPL47 RANBP3 SUCLG2 ELP4 RIC8A PGP NRIP1 CIAPIN1 EPM2A INTS6 ATXN10 PDK1 EIF3E ARFGEF3 MBNL3 SOD1 ATP5PD RSU1 ANK2 CDKAL1 ASB8 RPRD2 PSMD14 RAB31 CLN6 KCTD2 GTPBP1 BRF1 PSMG2 ACTR10 BCAS3 NDFIP1 HIBADH GHITM EEF1A2 ENO1 SMU1 CASQ2 TRAP1 KIFBP SSR3 USP4 PDHX SPRYD7 CHMP1A PSMF1 FICD PACSIN3 ACADS DNAJB6 VPS18 PLPBP FASTKD2 SRL MAP3K7 SLC19A1 GNAO1 UBL5 ROCK1 PAX2 NQO2 PRELID3A STT3B HSDL2 PSMB2 TMEM70 SPSB3 PSMB1 ACTC1 NCBP1 PLRG1 CCDC126 MAPK3 PNPT1 SNIP1 CDK7 MRPL45 HDHD2 SURF1 GOLM2 RAP2A MIB2 RBM18 HSD17B4 SCOC ARPC2 SFXN3 AGPAT5 PSMA6 SAR1B SKP1 METTL5 IGHMBP2 NDUFS1 ZW10 CISD2 PHF20L1 TOM1L2 REL IMPDH2 COMMD10 SRPRA MAT2B SLC25A46 FHIP2A MDH2 PLEKHM2 PMM2 ZCCHC9 POLR2D QDPR CSE1L KAT2B ARFGAP2 ACSS2 MIMS2 B4GALT5 MAP1LC3B PARVB SAMM50 MAPRE2 PIGN ATP6V1B2 CDO1 BAG4 GLT8D1 ITM2B CMTM7 TMLHE PGK2 NUP42 MKLN1 NFS1 DNAJC27 HIGD1C CCNH RALY YME1L1 MRPS27 COPG2 ACTR1A POLDIP2 AUH ACAD8 ARL8B ALG6 LRRTM3 GPI SERPINB6 NTAN1 TVP23B NFE2L2 LRRC28 SLC25A5 TRAPPC4 WDR77 HCCS SERBP1 NUP205 GSN GTPBP8 DUSP10 TRAF3 SERINC3 CYP2U1 CSTB SUN1 COPS5 GORASP1 TMBIM6 PGM5 RWDD2A PDE12 HEG1 TRIM23 SPPL2A GNPNAT1 CLIC4 GPD1L ACAA2 WDR12 PPP1R7 SPIDR BCHE GCAT AMACR UBXN2A NDRG3

Column: mmc1.xlsx-Table_S7-Table_S7_Selective_DEGs_under_hypoxia
Genes (62): PCDH17 BTAF1 GCG DCLK3 TSNARE1 CRYAB ST6GALNAC3 VWF PRMT8 GPI COQ7 ASB7 PEX1 HSPB2 CENPE CCDC91 TMED10 KCNA5 ZCCHC24 SPAST LSAMP TEAD4 SUPT3H SYT14 WDFY1 PPFIA2 PARK7 BUB1 MBTPS1 CEP128 SH2D4B GNAO1 ADGRG6 NECAP1 DLAT ADGRL4 HTT ADGRD1 TXNRD2 RECK AASS ELP4 PDE3B ANK2 NOP2 DYNC2H1 NKAIN2 TWIST2 GTPBP10 ASMTL RYR2 FURIN MSRA RPGRIP1L LGR4 FBXL8 CHMP7 NDUFA9 HBZ DPP4 SH3PXD2A SUCLG2
